Gene lists read by software from the paper's tables and supplementary files (Rummagene). Names were converted to human gene symbols, whatever the organism studied; row order is not kept.

Genes (16): FGF8, RNLS, METAP1, CTCFL, NUP107, RUNX1, SKIDA1, EXO1, SORCS3, WBP1L, CPED1, SORCS1, HSPA4, IGF2BP2, SESN1, KCNMA1
Column: 41467_2023_Article_35974.nxml--Nearest_gene_s
Caption: In META-**1**  Overview of 22 loci that have not been reported in association with UL in prior studiesEXO1, FHZBTB18, AKT3MYOSLIDIGF2BP2EIF4E, ADH5HSPA4SESN1NT5C3A, BBS9WNT16LINC-PINTDNAJC1RNLSENSG00000285769RBM38, BMP7RUNX1MYH9KCNMA1SLKMDM2

Genes (11): MYH9, IGF2BP2, KCNMA1, SESN1, MDM2, DNAJC1, RNLS, SLK, RUNX1, WNT16, HSPA4
Column: 41467_2023_Article_35974.nxml--Candidate_gene_s

Genes (340): UTP18, HLA-DMA, FASTKD4, CRIPTO, LYG1, ABCB9, LACTB2, ZP3, CALHM2, CCDC68, C15orf40, RBP7, PFKL, UGP2, ZNF667, SNX15, ZNF253, TMED8, ATP5MK, CYTH4, IRAK1BP1, TRIM38, TOP3A, ZNF641, TCP11L1, MTHFR, TMEM60, QPRT, DPP3, LRRC34, NNT, CCDC15, ATG7, GPC2, LAT, TIFA, FRAT2, ATRAID, CCNT2, XKR9, PPT2, MRTFA, MBOAT1, PDPK1, FOXO6, NUP62, ZNF516, EEFSEC, UFSP1, PLEKHA4, AFAP1L1, SLC22A5, FUBP3, L3HYPDH, PNPLA7, HLA-DQB2, PSMD5, H1-7, PDPN, ARHGAP45, PYROXD1, DGCR6, SCIN, RFT1, MAP9, NPTX1, GDI2, MYSM1, PRKCE, PSMA6, SNX19, SLC25A26, LSM7, TRPT1, ITGBL1, PRIM2, CALCOCO2, KCNQ2, MYO6, RASD2, SAAL1, FAM184A, CCDC163, ABCC3, SMN2, C2orf69, WASHC4, CTNNB1, RUFY2, MRPS7, SPINK2, KGD4, CAPS2, TRAF1, NUDT8, CTSW, ZNF837, RRP12, VPREB3, BCL7B, HDDC2, ADAT1, IL17RA, PATJ, CTSS, RPS26, WDR43, ALKBH5, MIS12, ULBP1, COX4I2, ADH5, TAPBP, LACC1, GLIPR1L2, HIBCH, ZFYVE27, PLEKHN1, RFTN2, CCDC125, NPC1, DBI, FBF1, APOM, SH3PXD2A, JMJD8, LRRC7, MXRA7, SEMA4D, PLCL1, GLMP, MAP3K3, TMEM184B, IVD, ACVR2A, NT5C3B, ZNF761, SLC22A17, TBCB, CCDC66, TRIP6, FIBP, SPIRE1, MZT2A, TOGARAM2, RAB5B, LIPT1, TPCN2, SRP54, BGLAP, OGFOD1, BET1L, NCAPG2, PAIP2B, RNF5, GJB2, RPS2, PEX11G, ENPP1, SLIT2, PIWIL2, RPL10A, FAAP20, LRRC28, SPOCK2, NARF, WNT6, IST1, AGAP9, SPTBN5, CDA, EXOSC5, AGA, UBE3A, NUDC, PPM1G, TPRN, ZNF93, COX20, PTGES3L, CALML4, GTF2A2, HLA-C, DIP2B, LRGUK, FRA10AC1, FGF7, ZNF585B, GDF9, ZNF506, BLVRB, VNN1, SIGLEC14, FMO3, DDX31, BBS2, ATP7B, C4A, ZNF708, ZDHHC11B, UBXN2B, AKR1C1, NOC4L, PBLD, PLA2G5, RPH3AL, HELQ, VPS16, UQCC2, GSTM1, PLA2G4B, CHRNE, MORN4, RPS6KB1, EIF2B5, DLG4, NOS1, PHACTR4, CFD, TTC38, CACNG4, RUFY1, NAA60, POLE4, CCDC122, C17orf107, HGH1, DERA, ZNF529, TMEM59, PEF1, LEPROTL1, DAGLB, PIGV, PPP4R4, ERAP1, USP7, TM9SF2, PREP, VWA7, HINT3, GLS, PTGR1, ARHGEF25, RGMB, EYA3, ATF1, FAM20B, WDR5B, ACO1, ZNF77, ANAPC4, ARLN, TAX1BP1, KIF1B, IGDCC4, KCTD5, TIMM22, RAB29, HLA-DQA2, GALK2, SNX32, DTWD1, IRF5, ASB16, UBE2I, SEC23IP, WDR73, CHKB, SND1, GMEB2, CENPP, BBS7, GTF2H2, SLC10A4, WASHC3, ATIC, SLC25A16, PGD, PCDHB11, GSKIP, ZNF391, SELENOI, SULT1A1, PSORS1C1, MRPL38, VCPKMT, PRXL2A, ATP23, DNA2, KMT5A, FADS2, MZF1, RAPGEF6, BMPR1A, RAD52, ZNF23, PPP1R14B, BCKDHA, SLC4A7, GNPAT, POLI, PCCB, GAREM2, HSPA4, ZNF304, TXNDC16, CCDC127, KIAA0040, MIX23, MAST2, SYCP2L, ARHGAP42, GPN1, MAN1B1, HLA-DRA, KANSL1, HYCC1, CDC42, SAR1A, PPP1CB, SMC4, THBS3, MAMSTR, CDK7, HEATR3, MPHOSPH6, SARAF, ING5, IRX4, ZNF155, CAPRIN2, MRM2, SMYD4, POMZP3, IRF1, HEATR1, SERGEF, CPT1B, PABPC4
Column: 41467_2023_35974_MOESM9_ESM.xlsx-TableS14_mediation_muscle-Gene
Caption: Supplementary Data 7

Genes (73): ZNF346, DNAJC1, ACTRT3, TP53, MEIS1, APOL1, STMN3, EXO1, SKOR1, RBPMS, BRD7, TNRC6B, ING5, PDHX, ADH5, RBM38, MYH9, WNT16, SH3PXD2A, FH, SLC2A4RG, FOXO4, ZEB1, THRB, MCM8, PITPNM2, ITPR1, PIAS1, LNX1, GREB1, RAP2C, SLC4A7, BET1L, HSPA4, RNLS, ATM, ZNF257, KLF7, FOXO1, C11orf65, KANK1, SYNE1, GADD45G, STN1, METAP1, CD44, HEATR3, NEK10, MED12, MRTFA, BABAM2, CDKN1A, SESN1, SULT1E1, DNM3, PTPRR, ZBTB18, WNT4, FGFR4, BBS9, ZNF692, SULT1B1, CPED1, PKP3, NT5C3A, UIMC1, KMT5A, SLC38A2, REV1, FKBP9, PDLIM5, SEMA4D, BMPR1B
Column: 41467_2023_35974_MOESM6_ESM.xlsx-TableS11_coloc-Gene_symbol
Caption: of UL-associated genes and disease-gene associations were seen in the uterus and cervix (Fig. S2**4**)  Supplementary Data 4

Genes (41): GLIPR1L2, LY75, CCDC163, POU2F3, DAGLB, RFT1, DDX31, ADAT1, FBF1, ZNF391, BBS2, NME7, HLA-DQB1, MRPS7, POMZP3, POLI, XKR9, GTF2H2, CCDC122, SAR1A, TTC38, SHMT1, SMIM19, PEX6, SPTBN5, ZNF77, MIPEP, SLC7A9, ZNF761, PGGHG, ZP3, RPS26, CRIPTO, CTSW, RNF207, L3HYPDH, HEATR3, HLA-C, CCT8, ATP23, HLA-DQA2
Column: 41467_2023_35974_MOESM7_ESM.xlsx-TableS12_mediation_uterus-Gene
Caption: (PPcultured fibroblasts = 0.92; PPskeletal muscle = 0.90; PPuterus = 0.93; PPwhole blood = 0.9**5**)  Supplementary Data 5

Genes (16): BET1L, RAP2C, CD44, BABAM2, REV1, ACTRT3, PIAS1, SLC38A2, HEATR3, HSPA4, TP53, NEK10, C11orf65, FGFR4, SESN1, SLC2A4RG
Column: 41467_2023_35974_MOESM3_ESM.xlsx-Figure_4a_coloc_summary-gene_symbol
Caption: In META-**1**  Supplementary Data 1

Genes (366): ARNT, CREB5, DIP2B, C4A, CLCN6, HDDC2, SND1, PSMD5, MTAP, CSDC2, RPL18A, CCDC134, UBXN2B, REV1, TCP11L1, PEX6, TAF6, BET1L, MRPS7, SLC25A44, ARF4, GAREM2, ALKBH5, BBS7, SMUG1, DAXX, RHOF, SPPL2B, PLCL1, DUS2, ATIC, UBE3B, SLC25A1, PIWIL2, EIF4E, SLC22A15, SETDB2, TMF1, PGPEP1, ENPP1, RUFY2, ASAP2, C15orf40, C4B, GDI2, ETAA1, MANBA, SMN2, DNAJB12, LIMA1, ZNF165, RILPL2, CAP2, HLA-DMA, MTRFR, ATRAID, ATP7B, ZNRF3, GPATCH11, ABI3BP, CACNA2D3, PHF11, TXNDC16, CMTM3, SNX32, RPL10A, MYO15A, CFAP70, CDC50A, SLC25A24, IRF5, SCFD2, ETV4, MEAF6, SH3PXD2A, LIME1, YTHDC2, FBF1, NSMCE4A, PSORS1C1, L3HYPDH, SMARCB1, LARP4, CNGA3, CHRNB1, P2RX4, ZNF391, RABEP1, DNAJB14, DTWD1, CLDN7, MRM2, PDPN, LRRC2, SAR1A, SERPINB1, MTHFR, SRP54, POMZP3, GSTM2, PLCE1, LACTB2, ATP23, ULBP1, SLC37A4, GRK4, GAS7, CTSS, EEFSEC, HM13, SDC1, MLXIPL, ATG7, PABPC4, NCOR2, ALPL, WDR5B, RAPGEF6, ADAP2, ZNF385D, ZNF462, CDK5RAP3, MAP6D1, LSM7, FBXO17, INF2, TAPBP, PTPRM, FRA10AC1, XKR9, ADCY7, VAMP4, CCDC122, PNPLA7, RIC8A, DDX31, TTC28, TRIP11, ABCC3, NEK1, KDSR, SPTLC1, TTC38, BBS2, ARL6IP4, COX14, RFT1, PIGG, OGFOD2, OXSR1, RAVER2, CENPP, STMN3, ROBO4, DBNDD1, PGD, RNF144A, ZNF77, ADH4, NARF, C17orf107, ZXDC, LHFPL6, GPR135, LIPT1, TRPM4, ZSCAN29, SLC7A9, FSCN2, PTPRU, MORN4, AP4M1, EPDR1, PIEZO1, SMC6, AMFR, CDK2AP1, SMG5, ZNF596, AGER, PNRC2, CYB5D2, CALHM2, NOP14, RETSAT, GSTM1, ATP5MJ, CCDC163, GSKIP, CGB7, CPT1B, FADS2, HEXD, PEX11G, RPS26, MERTK, SHC3, COL4A1, POU2F3, SLC35F2, TKT, IRX2, TRIM6, PARP1, FIBP, WDR73, OGN, SNX24, SMARCD1, ELMOD1, TTC14, PPP3CC, GIMAP2, C14orf119, GLIPR1L2, CPED1, TMED8, SLC71A2, FOXO1, SLC2A5, LYG1, DDO, ADGRF3, HEATR3, SEZ6L2, HACE1, GNMT, RPAIN, ALS2CL, HLA-DMB, FOXQ1, ABCB9, SQOR, MAP3K3, TMEM184B, IRAK1BP1, TUBB6, RNF207, CISD2, MSH3, ZMPSTE24, NPC1, RASIP1, C2CD2, SLC50A1, SUSD5, MICU1, HGH1, PARP12, SAAL1, BMPR1A, BEAN1, RPH3AL, ST18, STK25, LPAR3, DUSP18, CCDC127, KIAA0825, SULT1B1, SPTBN5, ZNF155, LRRC37A2, TSPAN3, DVL3, ANKFY1, TRIM65, LY75, JMJD7, ELOVL2, COL5A2, DOCK9, ZNF761, MYL5, RAD52, DNA2, PROCA1, MTMR3, MAPRE1, C2orf42, CD72, PSG9, COL4A2, ZNF257, NOL6, SMPD2, STAB2, CTSW, PBLD, AGA, LRRC34, NT5C3B, HLA-C, JMJD8, SEC61A1, ARHGAP45, KIFC2, GALM, PWP2, AASDH, FANCA, CCDC154, FARP2, METTL22, RHOJ, TYMP, IL17RA, NAA60, FAM167A, PPP3R1, ZFP91, RNFT1, NIPSNAP2, PIGV, MDH1, STING1, CPAMD8, CHRM2, EYA3, KMT5A, SPHK2, PSORS1C2, CTSF, MVP, FILIP1, QSOX2, CHKB, ITPR1, STX7, KCTD10, LAT, BROX, SFXN2, NPHP4, PIAS1, DNALI1, PDLIM5, GTF2H2, ATP13A3, APEX1, JKAMP, SBF2, CCT8, ADAMTS16, GJB2, AGAP9, CEBPZ, MRPL28, ZNF333, ADAT1, ASB16, PHLPP1, KANSL1, GSK3B, SLC4A7, PSMD13, CRELD2, PLCL2, ASIC1, B3GNT9, GSTZ1, SLC25A16, PYROXD1, IGDCC4, VIRMA, POLI
Column: 41467_2023_35974_MOESM10_ESM.xlsx-TableS15_mediation_fibroblasts-Gene
Caption: or more of the four studied tissues (posterior probability (PP) for a shared variant ≥0.**8**  Supplementary Data 8

Genes (275): CTSF, HLA-DRB1, PIGV, CPA5, C5, LRFN4, CFD, ZNF641, MBOAT4, SNX32, SPATA33, PACC1, OR2W3, ADCY7, OGFOD1, EGLN2, SAMD10, ZBED4, MBD5, ATP5IF1, C4B, PARL, SLC22A15, KDSR, RPS26, ACP3, KCNMA1, PPP1CB, SPNS1, HGH1, SEMA4D, CENPP, FAAP20, IL12RB2, CCDC15, POMZP3, GTPBP10, GADD45B, SPTBN5, MAML3, DNA2, MXD3, EFEMP2, SIRPB2, GMCL1, TAF9, PAQR6, MICA, ST6GALNAC1, CTC1, HLA-DQA2, PHACTR4, RABEP1, SMARCB1, HLA-DQB1, PIAS1, RNASE6, THBS3, CDV3, POLI, VNN1, C17orf107, JHY, RPS6KA4, TSGA10, SCGB1C1, ASPRV1, CLEC4F, KANK2, SESN2, P2RX4, GLMP, ZNF155, EXOSC9, MVK, C20orf204, AK9, MAPRE1, UBE3B, VWA8, CTSK, PSMB9, CCDC125, MC1R, SUOX, LPIN2, CYP21A2, ALDH5A1, PDE1B, AP4M1, HS3ST3A1, RAP1GAP, DAGLB, FADS2, TSPAN3, MDM4, CYTH4, PTAR1, TTC38, TASOR, MEAF6, GRK4, MTUS1, ABCC5, SLC7A6, VAMP4, TEK, FRAT2, L3MBTL2, CLN6, SLC5A6, HLA-DOA, LRRC37A2, SH3RF1, ADAT1, SCO2, WTAP, BAIAP3, GPR84, ADH5, PRELID1, UNKL, DUSP18, SEMA4A, NOC4L, CCT8, PLCL1, TBC1D7, SPMIP8, REV1, TUBB6, IRF6, UGT2B17, RIC8A, CC2D2A, SMARCD2, LILRA2, SLC27A3, LACTB2, BCKDHA, RAC2, SERF2, TNFSF13B, CCDC163, ZNF613, NAA30, NT5C3B, PBX2, NLRP6, ATRAID, LSM7, STARD3, ST6GALNAC3, ATP23, CTDNEP1, BSG, BIN1, RFXANK, ESR2, FBXO38, DESI1, GALK2, ZDHHC7, ZFP28, C5orf34, SAAL1, RGS3, RCCD1, PNPLA7, CLCN6, NRBP1, GPR108, ALKBH5, LYG1, MTOR, CIMAP1B, UNC13D, SLC39A9, ZDHHC18, MRI1, CLTCL1, BBS2, DGCR6, FASTKD4, CENPO, CHRNE, ELP5, CCHCR1, CRELD2, LIPT1, LRRC75B, DNAJC27, JMJD6, RAB44, ARHGAP22, C4A, TKT, CTSW, PLXDC1, EYA3, IRF5, HSPA4, MTHFR, C1QBP, SRPK1, HM13, SENP6, GTF2H2, WDR41, SLC25A1, MRPS7, L3HYPDH, MRPL18, CCDC134, APPL2, TMEM79, CLDN10, RAVER2, HEXD, STIM1, PRRC2A, MSH3, HTRA3, PCTP, SMG5, RRP12, STRIP1, AIFM3, CDC34, CHRNB1, COX14, RAD52, SLC35E3, SIGLEC5, ZNF257, BET1L, LRR1, PSMD4, SPATA2L, RCC1, LRRC28, MERTK, RNF207, DGKH, HDDC2, ZNF391, KCNAB3, RUFY1, ARL14EP, SIGLEC14, HEATR3, KCNG2, PATL2, DDX31, DNAJB12, POU6F1, PEX14, ACADVL, DAPP1, SSC5D, DIP2B, PIM3, KIAA0513, TRAM1, JMJD7, CDC42, TTC28, HLA-DQA1, IL17RA, OGFOD3, NOL6, CEP170B, MIF4GD, AKIP1, PSMD13
Column: 41467_2023_35974_MOESM8_ESM.xlsx-TableS13_mediation_wholeblood-Gene
Caption: Supplementary Data 6

Paper: PMC9892568
